Gene lists read by software from the paper's tables and supplementary files (Rummagene). Names were converted to human gene symbols, whatever the organism studied; row order is not kept.

Genes (9): SERPINE1 ECM1 MYOF SPARC TGM2 GDF15 CD44 COL1A1 TIMP1
Column: jci-135-190855-s200.xlsx-Figure2D-Genes

Genes (8): COL9A1 EN2 FGF3 UNCX HOXC10 FGF19 FZD10 LHX3
Column: jci-135-190855-s200.xlsx-suppFig2E-Genes

Paper: PMC12208545
